Paper: PMC7310562 (part 6 of 6)
Source: Rummagene, which extracts columns of genes from supplementary tables. Genes are given as human symbols even where the study used another organism, and not in the table's order.

Column: 12862_2020_1633_MOESM1_ESM.xlsx-Table_S10-V1C
Caption: data across multiple brain regions downloaded from the Allen Brain Atlas [24, 25] (Table **1**)  Additional file 1: Supplementary Tables S1–S12
Genes (1455): GABRQ PJA2 CLMP RPP25 NPR3 SMIM2 CD226 MYLIP TNFRSF1B SNX2 KCNQ5 PCDH15 ACSF3 ZBTB2 CDKL1 STOX1 KCNQ3 MEPCE DKK3 RAI14 NDNF RACGAP1 SNAPC3 SARS2 SLC25A15 CAMK2G SPATA20 RNF112 SLC44A5 PPP1R1B GPR68 NPY5R MSH6 OTUD7A SLC66A3 NR1D2 LRPAP1 TECPR2 MTURN PCBP3 ARNT2 RAB3D CHN1 RCAN2 SYBU GUCY1A1 FKBP7 CDHR3 CDK5R2 MEF2A KLHDC4 SHANK2 USB1 KLF9 CACNA1C EIF4EBP1 TEX9 BAZ2A ADCYAP1R1 SLC22A23 HTRA1 NXPH4 SLC60A1 H2AJ SATB2 UBAP2L FBXO9 GNPDA1 AIF1 GRIA3 EPHX4 EEF1E1 TUB NOP2 DLX5 ICA1L NEUROD4 GPR85 LRRC8B OXNAD1 PDE4DIP MOXD1 PRCP FADS3 GABRA4 BCL9L NALCN CRTAC1 CERT1 DIRAS3 PTPRS RCN1 PRPF8 DHRS11 ERGIC3 HIPK2 NFKB1 KRT23 MPV17 WIF1 SDHAF3 DSTYK SUPT5H LHX6 CDC45 CNKSR3 CALU PILRB KCNH5 ANKS1B MFAP3L ASTN2 MMAB ST3GAL1 CBLN1 TFG TLR6 INPP5J C1QL2 PAK6 ANKEF1 KDM3A WSCD1 STC1 LNPEP EP300 GALNT2 PTPRJ BPHL WFDC11 SENP1 ZNF621 DIRAS2 TMEM11 HRH2 AFF1 CAD COLQ FFAR1 ZNF467 SULT1C4 HS3ST2 PLS3 ATP2B2 ZNF208 ANP32E ECHDC3 ST3GAL3 TOX ZNF721 HINT3 ARHGAP28 PAQR4 RYR2 SDCCAG8 C2CD3 MGST1 ADGRG6 ANKRD6 RAB29 ARHGAP45 OXR1 ARL4D RIMBP2 C2CD2L MLEC RCAN1 FZD4 ROCK2 MEIS1 BACE2 PARP8 QRFPR FABP6 CEP170B UST VASH1 NCALD IGF2R PLXND1 LGR4 VGLL4 PTPN2 TPT1 GAS2L3 ZNF175 ADAM19 FAM222A JAK1 CSPG4 SDK1 NRIP2 OSBPL10 DUSP5 SNRPD1 DGKG SIGLEC10 AGK SEMA7A CAPN15 ZNF277 CRHR1 APBA3 THRB HPS3 TMEM65 ADCY1 SNCA ZMAT2 PTPRD WDR1 GINS2 PACSIN1 SLC43A2 CEP63 GFAP ST6GALNAC6 ENOX2 NME4 PDE1A MDK FLRT3 EPB41 PPM1L MCM8 GPR17 NRG1 CDC42EP3 SLC24A3 SGIP1 GPR37 ZNF382 MPDZ TBK1 ANOS1 B4GALT1 CDH13 TKFC SANBR SKAP2 HBE1 KIT CPNE5 SMO MAN1A1 EMX1 TDP1 GYS1 SHISA2 ALKBH5 ALDH2 CACNA1D XRCC5 ALPK1 APBB1IP TIAM1 DYNC1I2 THBS2 DUSP16 TRIO GLRX2 PUS7L SOX4 SRL IGDCC3 AK5 KPNA4 NT5DC1 RNASE2 VPS13B PON2 MORC4 AADAT AKT1 KLHL2 ZNF385A PUS7 FNDC3B RORB RASSF4 TSHZ1 EPHX1 IRF2BPL LZTFL1 XPO5 DPP10 AKNAD1 HUS1 DOCK9 OAT CD53 KIF5C SH3RF1 CDH8 TRIM47 FGF14 VIP NBR1 SELL TMC2 NAALAD2 NLGN1 TST NR2F1 DEDD SLC68A1 TAFA1 RASSF5 ARPP21 ZNF384 HK2 ZBTB16 SOX10 ITGB5 CSPG5 PTPN11 METTL18 SRPK2 CSMD2 IMMT CDK4 PID1 SPTBN4 SAMD4A E2F1 SRC UBE2L3 NR4A2 RIC3 TOP2B LRRC42 PLXDC2 UPF3B KCNN1 EDARADD PNPLA4 JAKMIP2 KCNA1 ENTPD1 RGL3 MYH11 MALT1 CDC42EP4 WDHD1 RXRA CACNB2 TBR1 PKP4 NOD2 PTCHD1 RORA TMPO ACTN2 DNAH10 CHN2 PITPNC1 GABRG1 ST8SIA3 PTPN13 IL10RA DNAJC25 POGLUT3 CNTNAP2 ZNF507 NOC3L SLC41A2 NEBL KIF16B TEX2 ALDH5A1 PES1 CYB5D1 CDH20 SAV1 STAU2 TMEFF2 SNX13 IL17RA SMPDL3A MCM10 DUSP4 SGSM3 MNT HACD2 TRIM62 HAPLN1 TMEM150A EPHA6 TMEM62 BAK1 CRY2 TOP6BL TLCD4 SLC7A14 WNT7B SCG2 FOXP2 ADGRG2 KIF20A SYT6 TRMT11 HR SIMC1 PDGFB KCNJ16 SRSF1 SNRPA SREBF2 KCND2 VSTM2L NAV1 RASL11B PPP2R2C NTN1 SCN2A STARD4 DTNA NRXN3 PITPNM2 SEZ6 SLMAP GCH1 ENTPD3 BRINP2 RALGPS2 EPHA7 CNNM1 RPL41 EPB41L3 GABRB2 HDHD2 FAM53C MCL1 TET2 HOOK1 FERMT2 ADAM22 SYF2 SYNPR RIT2 RASGRF1 BBX PRIM2 PDZRN4 KCNK2 STK17A SCN9A EIF5B OSR2 BCL9 SLC15A2 FZD7 TLE1 DCLK1 WWC1 TRPC5 SLC24A2 SLC10A7 B4GALT6 GLCE VWA5A PDE1C CLYBL SLC39A13 DYRK1A DCP2 JAKMIP1 CLIC4 MGLL ZNF43 TMEM209 H2BC26 NT5E HAS2 CDK14 TMEM106C ANK3 AFF4 ERAP1 MVB12A PTPN1 DDX39A SERPINE2 MORC2 CYB5R1 HCRTR2 ECT2 TAP1 ASAP2 INSM2 JAKMIP3 PDE3A NCK1 SMYD2 SOX11 EIF4E3 SASH1 RASL10A CCDC149 NRIP3 PHF12 BAZ1A ORAI3 ZFHX3 BICC1 STT3B ZNF584 RAPH1 NPNT MED1 GPX3 CHRM3 S100A8 PTPRK BTG1 HMGCR BMAL1 RBPJ NOC4L DNER BAIAP2 GRIK3 LCP1 GLS2 CASK LGI1 H2AC21 L3MBTL3 CEP85 MCUB THRAP3 TOMM20 GPRC5C C6orf89 STXBP2 LCORL RPS21 EHMT2 ADAMTS9 XPR1 TMEM44 SIPA1 PTK2 FOXO4 MSL3 NKRF FYRD1 NPAS1 PTPRR BZW2 ST18 TMEM53 GTF3C3 GPC4 DHRS7 FRA10AC1 TRAF5 CSF1R MAP4K4 SEC13 PLCB4 NBPF11 JARID2 ABCC4 CLSTN3 TLE2 ZFYVE9 PATL1 VWC2 SLC4A8 NFYA FGFR1 COL25A1 IPO13 TPP2 YARS1 STING1 NONO GRID1 TNIP1 METTL9 SLC10A4 SPC25 DCBLD2 KLHL13 SV2B E4F1 STS MEGF11 TSLIG3B TSPAN7 TMOD1 LHX9 PDS5B STIM1 MITF ERO1A FUBP1 TMX4 CA12 ARHGAP22 HNRNPA0 SLC2A13 MFAP2 PLPP6 JUN NUP93 CACNA1I MRPL42 GRB10 NIPAL2 PKP2 SORBS2 POPDC1 PFKFB2 MN1 LRRC2 RWDD1 CA10 SNX8 EHD3 SPOCK1 ADCY5 VPS37C SIK3 ELAPOR2 HSP90B1 STX1A CNTLN FSTL4 SCN3A MKX MAF TGFBR1 EIF3H HDDC2 LSAMP COPS7B PHKA2 PLCD3 NETO1 MTMR1 FSTL5 KIF18A SEC14L1 MCCC2 ESRRG PDSS1 TCP11L2 RIT1 KCNH7 FGF11 IGF1 CFAP263 PCDH7 HES6 RGS9 EFNB3 NELL1 GALNT13 CCNI CDC20 IL1RAP TRO ATP11B FGF13 FGF12 CEP135 SCAMP2 CBLL1 ABTB1 KLF3 GRM7 IRAG1 ABI3BP STK39 FUNDC2 AKAP14 HTR2A PLAG1 DCTN3 LINGO2 FCHSD2 HJURP KCNJ9 FTL EPHA3 SYN2 FAM181B SH3GL2 CDK8 ELMO1 BMAL2 ST3GAL6 CLSTN1 NAGS CPNE3 MAMLD1 ADCYAP1 PARM1 SGK3 RASSF2 EFCAB11 RAB3A SP3 UTP4 GPR135 CLIP3 LMO4 APH1B ENO1 PRKCB CACNA2D1 CNOT4 CLIP4 LMO3 ZFAND5 GRK3 TXNDC11 SLC17A7 AGO1 BMPR1B CNTN4 GFUS NMD3 ADAP2 TK2 GSDME COBL SIAH3 ACADVL RGL1 AHCYL2 NSUN4 ENC1 LPAR2 LONRF2 DNMT3A RNF13 EGFR PLXNC1 ZMIZ1 PLEKHA1 JMJD7-PLA2G4B DOCK10 RASD2 GRIK1 DPH6 TRPC4 SH3BP4 SMC1A SERAC1 DCHS1 TANK TERF2 CD58 CPNE7 VSIG4 PUS3 BOD1L1 STK32B EPB41L4B BRCA2 TP53BP1 ARK2C SLC4A4 PSMC3 CSTF2 FAM117B RAB30 ABCD2 PXYLP1 HIGD2A KCNK3 EML1 SEC24D CREG1 SLC35A4 SAAL1 GBF1 BCAN E2F5 EML4 FOXP4 ITPRIP CHRNA7 PCK2 B3GALT5 TMEM59L CDHR1 TMEM94 PHF1 ENOX1 PRDM1 NRN1 ADM2 ASF1A GADD45A CAMK2N2 CEP97 TARS3 CAMK4 MET LUC7L2 CDH11 ZNF653 SATB1 LILRB4 PIK3R3 TEX30 FBXO5 PPAT LRRC7 ACKR1 FHL2 BCL6 VIM CELF6 MCM2 ITGA2 SGO1 FST SULF1 SPOCK2 MAS1 GRIN2A MPP2 NSD1 SRGAP1 MAPKAPK2 GPER1 ADAMTS3 AK2 PAPPA2 PASK DLX1 IL12RB2 RND3 NRBP2 REL PRKX ANP32B ARHGAP19 CENPI GRIA4 S100B LPAR4 CCDC28B BCOR WASL TSPAN6 E2F8 GSE1 MCTP1 NCAPG RIOX2 ALDOC TENT5A PCDH11X ATP2B3 NPTX2 OR1F1 DGKB MYO1F FIBP USP28 P2RX7 KCNAB1 TGFB2 PEX2 L3MBTL4 GTF2F1 OTULINL GGA1 WWOX PIP5K1A MRPL19 PNMA5 PCDHB2 SP1 CPEB4 ARL4A TMUB2 NFATC2 CNKSR2 BHLHE22 KCNK12 NEGR1 KAZN SETD5 SAMD3 DHX32 NSFL1C ELOA DGKA ARAP2 FAT4 SNRPB SSX2IP COQ4 GRIN3A ADRB1 AAK1 PLRG1 ZC3H13 PARP1 PCBD1 TENM1 TMEM54 TMED5 STIM2 DOK5 SLC35F2 LPIN1 PHF21A LHFPL5 SCRG1 PTPRU AP1G1 LDHA LRATD1 HS3ST1 GDF5 ETFB CD99L2 CABP7 SGF29 KCNJ6 CACNG2 SESN3 TNFRSF25 NDST4 LRATD2 RHOH NADK2 ST8SIA1 ACTL6A TPST1 ARHGAP21 DNAJB5 SLITRK4 PTX3 ANKRD52 CD37 SIPA1L2 RPN2 CAPN2 RMND5B ZC3H3 KLHL4 HEXIM1 ATP1B1 AKAP7 CLDN6 POU3F2 GXYLT1 RCOR2 SYNCRIP LGALS8 KCNK10 GALNT17 EOMES NES ZNF215 UBP1 LNX2 DVL2 F2R CASKIN1 GATM ACBD3 LRRN2 PROM1 SPG21 THBS1 ZNF140 PTGFRN ANAPC16 OLFM4 DELE1 SNCAIP TMEM200A PAK2 DLGAP5 SPICE1 PGAP3 G6PC3 SPI1 FBXL7 ECH1 UBE2Q1 RRP1B RAD54B SEMA6D MYF5 AVPR1A EPHB6 ICA1 UXT WDR35 CRKL C1QC DLGAP4 PER3 ATF7IP PQBP1 ITGAM IFI44 STARD13 NDUFB2 DPY19L4 ACY3 LPL KCNC1 FOSL2 DHX33 SIGMAR1 ADAP1 APBB2 PIK3R1 SH2D3C H1-1 LNX1 DLL3 LDLRAD4 NRSN2 ABRACL PLBD2 GABRB1 ZDHHC4 WDR74 MYOZ3 CNTN6 SLIT2 CADPS2 GP9 WDR26 NUF2 LGR6 IL34 RASGRP1 BOK KLHL5 ITGAV CARHSP1 NPRL3 ALCAM DDX56 H2AC11 TJP1 CCT7 UBE2E2 HEATR5A CFAP36 PCDH17 TACR1 RAB27B SLC4A3 CLSPN YIPF3 CHRDL2 GPC5 GTF3C1 FBL ITGB3 HDAC3 RTTN IGHMBP2 ME1 DOK3 BTBD7 ANKRD49 MLH3 MC5R PRR3 TRIM14 SSTR1 FAM162A SND1 PERP B3GNT2 PCNA ITGA6 TRIM28 ZNF804A KREMEN1 GDA ITGA9 MAFB LHFPL3 ASXL1 RGMA NTSR1 CTF1 AFDN CNTNAP5 ACVR1B NEDD4L CASD1 HOXB3 FGF9 GABRA1 CPVL DDX23 NMNAT3 MAML2 TMEM161B SRXN1 ARHGAP32 CADM1 RPTOR LYPD6 MBTPS2 TINF2 IGF2BP1 KLHDC1 NLGN4X NT5DC3 SPRY1 CBLN4 GABRA3 PRPS2 H3C4 NLGN3 PTPMT1 ANO3 ZDHHC14 WWP1 ZBTB25 SLITRK5 LMLN UBE2T IMPDH2 SMAP2 HECA RASGRP2 VCF2 SCGN TEAD2 GRM5 PLAGL1 INSIG1 PFKFB3 PBK BRINP3 JPH1 ROCK1 LHX5 TRIM54 ERBB4 ZBTB43 CDKN2C LSM2 SORCS2 GTF2A2 TMEM42 MMP24 P2RX5 IWS1 OPTN TMT1A CHRM1 ZBTB20 FGD6 APBA2 NRP1 RAPGEFL1 DCC RSPO2 GLRA2 REEP6 GPRIN3 ZNF106 NTN4 BCAS3 EIF3L SLC6A6 NIT1 SESN1 RALB BMP7 CHST10 ALDH1B1 BTBD3 BANF1 ANKRD28 B3GAT1 SYNE2 SEC14L2 FNBP1 ZNF232 SERTM1 FGF5 GPR137 LARP1B TDRD7 ST7 SRD5A3 CELF3 SYT9 CCNB1 IL13RA1 SOS1 AHCYL1 SOX5 PLEKHA6 TPR CD276 AP3M2 DLG1 ANXA6 ZSCAN9 AKAP1 F2RL2 UNC5C ATF4 MTHFS CALN1 PEDS1 CASP2 DSCAML1 TOP1 CRIM1 PLEKHM2 SSTR2 PCGF2 AKAP12 CYFIP2 MYRIP RAB3C LRFN5 GALT AATF ADAMTS5 CHL1 ADCY8 ZBTB37 PLCL2 RGS7 HIPK1 CNRIP1 MMAA PPM1J KCNB2 ANKS1A CDH12 TNC CBFB CDON AUTS2 FEZF2 AFF2 GLG1 SPG11 RARA SUPT6H CLUL1 RNASET2 GATAD2A METTL17 DIAPH2 NUDT4 FOXP1 KRT222 CTNNBL1 GDE1 ACOT13 CARD8 DIO2 QKI TNR RFTN2 CDH1 ELL2 PHF6 LPIN2 TTC23L DZIP1 SPRY2 NCKAP1L PDPK1 PDGFC ARSK VAMP8 SYMPK PDLIM5 RAB27A BCL11B ACTR3B CLNS1A SLC7A6 SLC24A5 LRRTM1 FUT5 ZSCAN16 CNR1 LMO7 LMNB1 RAPGEF2 CDH6 NTNG2 SIK1 ITGB2 TMPRSS13 UGGT2 ABLIM1 ABCA5 DNAJC4 ATP2B4 PLXDC1 LRRC4C SLC8A1 CHST7 CEP19 RNASEH2A ABHD6 RPL23 PTK2B ARVCF SLC29A2 DLC1 KCNF1 HNMT SYNM KIF1C AURKB CALCOCO1 ELAVL4 GADD45G FGD1 CFAP68 ITPR2 EPHA5 MRPL40 NFIB NTPCR SYT16 FBXW8 HIVEP2 TET1 NAB1 WASF3 DRC8 RAPGEF4 SEMA4D CPNE8 DAAM2 RHBDL3 PCDHB16 PRKCA CYBB NEIL3 POLR2A SAMD12 RUNX2 ANKRD45 DYNC1LI1 ANTXR1 ST3GAL5 POU3F4 TUSC1 UBE2G1 IFT54 SHISA6 ATP1A3 MBLAC2 ADAMTS7 WARS1 BARD1 PIWIL4 HSPA12A LDAF1 ZNF282 SPATS2L GRIK2 NR1D1 BARHL2 NCAM1 BRWD3 VAMP4 BAG5 SIPA1L1 CYTH4 ZNF160 SLITRK3 APBA1 RAB31 HMGA2 OSBPL1A SNRNP200 TM9SF1 KATNB1 INHBA MAP6 DPY19L3 UBE3B USP46 PAM EGLN2 MAF1 PDZRN3 TRHDE RNF40 SOHLH2 ATP8B2 ALOX12B PHACTR2 DCP1B PEG3 ABITRAM MYCL VAV2 TRIM11 RAB8B GPRC5B TAF2 TUT7 SH3GLB1 HECW1 DDI2 BCL2L11 TMEM106B SGK1 NDST3 KCNS3 DHX16 EFNA3 PDK3 KEL RHOBTB1 CX3CR1 FHOD1 GTF2H5 KDM5B KCNIP3 SMG7 NEK6 RAD9A RAD54L2 GATAD1 RGS6 ESYT2 SNX7 CLDN10 TSPYL2 TMTC1 ACAT2 LGMN DACH1 KIF3A OLR1 HMGN2 TSPAN33 ANKH TAPBP

Column: 12862_2020_1633_MOESM1_ESM.xlsx-Table_S10-Unnamed_9
Caption: data across multiple brain regions downloaded from the Allen Brain Atlas [24, 25] (Table **1**)  Additional file 1: Supplementary Tables S1–S12
Genes (90): SHC3 VWA1 HEY1 DCTN4 SEC31A MID1IP1 OTOR UBE2C PNP GRPR ZEB1 SLC25A39 AHSP AURKA MED12 NHEJ1 HDLBP YAP1 OTULIN AMPH TGFB3 BSG RNF122 CCDC134 PGAP2 CACNA2D2 ARMCX4 PPARG FLRT2 NRL PTN BAG3 CD74 XYLT2 KDELR1 ADAMTSL1 GALNT18 MFSD8 ALG3 DPAGT1 MSN FZD1 PLCG2 ADAT2 TRA2B CNOT1 PLCD1 NCKAP5 PPFIBP1 CKS2 RFXANK GPR52 GREM1 ACTN4 PC TIMP1 PREX1 GLIS3 ABAT RND2 DOCK1 GPC6 RNF123 ALKBH1 CD46 ALOX5 NXPH2 CKAP2 ZBTB49 USP2 DLGAP2 TBC1D5 JUND SDHD DMAC2 CBX4 SMAD4 BRCA1 PCDHB3 ZBED4 THOC6 GTPBP1 IDH3G FANCI SCRN1 H2BC11 LGALS3 CDK6 TBC1D4 WWP2
